Paper: PMC7447770 (part 3 of 3)
Gene lists read by software from the paper's tables and supplementary files (Rummagene). Names were converted to human gene symbols, whatever the organism studied; row order is not kept.

Column: 41467_2020_18075_MOESM6_ESM.xlsx-Table_S5-Row
Caption: population that gives rise to (2) TA cells or (3) committed progenitors that directly differentiate**5**  Supplementary Data 5
Genes (683): ABCE1, ABRACL, ACAT2, ADAM15, ADIRF, ADM, AKR7A2, ALDH2, ALDH3A1, ALDOA, ANLN, ANP32B, ANP32E, ANXA1, ANXA11, ANXA2, ANXA5, AOPEP, AP2S1, APOE, APP, APRT, AQP3, ARHGDIB, ARID5B, ARL4C, ARL6IP1, ASCL2, ASF1B, ASPM, ASS1, ATF3, ATOX1, ATP1B3, ATP5F1C, ATP5F1D, ATP5MC1, ATP5MC3, ATP5ME, ATP5MF, ATP5PF, AURKA, AURKB, B2M, BAG1, BBLN, BCAM, BCAP31, BGN, BIRC5, BLCAP, BLVRB, BNIPL, BOC, BTF3, BTG1, BTG2, BUB3, C19orf33, C1QBP, CALD1, CALM2, CALM3, CALML5, CAPZB, CARHSP1, CAV1, CAV2, CAVIN1, CCDC34, CCL2, CCN1, CCNA2, CCNB1, CCNB2, CCND1, CCNI, CCT6A, CDC20, CDC25B, CDCA3, CDCA4, CDCA5, CDCA7, CDCA7L, CDCA8, CDH13, CDK1, CDK4, CDKN3, CENPA, CENPE, CENPF, CENPH, CENPK, CENPM, CENPU, CENPW, CEP55, CFD, CFL1, CHCHD10, CHCHD2, CIRBP, CISD3, CITED2, CKAP2, CKAP2L, CKB, CKLF, CKMT1B, CKS1B, CKS2, CLDN4, CLEC2B, CLSPN, CLSTN1, CLTB, CNBP, COL17A1, COL18A1, COL7A1, COMMD4, COX20, COX5B, COX6A1, COX6C, COX7B, COX7C, COXFA4, CRABP2, CRYAB, CSRP1, CST3, CSTA, CSTB, CTNNAL1, CTSD, CXCL14, CYB5A, CYB5R1, CYCS, DAAM1, DAPL1, DBI, DCN, DCTN3, DCTPP1, DDIT4, DDX21, DDX39A, DEFB1, DEGS1, DEK, DEPDC1, DHFR, DKK3, DLGAP5, DLK2, DMKN, DNAJB1, DNAJC9, DNMT1, DNPH1, DRAP1, DSC3, DSG1, DSP, DST, DTYMK, DUSP1, DUT, DYNC2I2, DYNLL1, E2F1, EDN1, EEF1A1, EEF2, EFEMP1, EFNA3, EGR1, EI24, EIF3A, EIF3E, EIF4A2, EIF4EBP1, EIF4G2, EIF5A, EIF6, ELOB, EMC9, EMP2, EPHX2, ESCO2, ETFB, EXOSC5, EZH2, FABP5, FABP7, FAM111B, FAM162A, FBL, FBXW7, FEN1, FGFR2, FGFR3, FH, FIS1, FKBP1A, FOS, FOSB, FTH1, FTL, FXYD3, GADD45B, GAMT, GAS6, GATA3, GATM, GCSH, GDPD2, GGCT, GGH, GINS2, GJA1, GJB2, GLRX3, GLUL, GMNN, GNAS, GNG11, GNL3, GPNMB, GPSM2, GPX1, GPX4, GSTA4, GSTM3, GTF3A, GTSE1, GUK1, H1-0, H2AC6, H2AX, H2AZ1, H2AZ2, H4C3, HACD3, HADH, HAT1, HELLS, HLA-A, HLA-B, HMG20B, HMGB1, HMGB2, HMGB3, HMGN1, HMGN2, HMGN3, HMMR, HNRNPA1, HNRNPA2B1, HNRNPA3, HNRNPAB, HNRNPH3, HNRNPK, HNRNPM, HNRNPR, HOPX, HP1BP3, HSP90B1, HSPA1A, HSPA1B, HSPA6, HSPA8, HSPB1, HSPE1, ID1, IDH2, IER2, IER3, IFI27, IFITM2, IFITM3, IFRD1, IFT25, IGF2, IGFBP2, IGFBP3, IGFBP4, IGFBP5, IGFBP6, IGFBP7, IL18, IL1R2, IL20RB, IL33, ILF2, INPP1, IRF1, ITGB1, ITGB3BP, JPT1, JUN, JUNB, JUP, KIF20B, KIF22, KIF23, KIF2C, KIFC1, KLF4, KLF5, KLK5, KLK8, KNL1, KNSTRN, KPNA2, KREMEN2, KRT1, KRT10, KRT13, KRT14, KRT15, KRT16, KRT19, KRT31, KRT5, KRT6A, KRTDAP, KTN1, LAMB3, LAMB4, LAMP1, LAMTOR5, LDHA, LDHB, LGALS3, LGALS7, LGALS7B, LIMA1, LMNA, LMNB1, LSM4, LSM7, LY6D, LY6E, LYPD3, MACROH2A1, MAD2L1, MAFB, MAL2, MATN2, MCM3, MCM5, MCM6, MCM7, MCMBP, MEIS2, MICOS13, MIS18BP1, MKI67, MRPL12, MRPL17, MRPL36, MRPL51, MRPS34, MRPS6, MSH6, MT-ATP6, MT-CO3, MT-CYB, MT-ND1, MT-ND2, MT-ND3, MT1G, MT1X, MT2A, MTHFD1, MXD3, MYBL2, MYC, MYCBP2, MZT1, MZT2A, MZT2B, NAA10, NACA, NASP, NBEAL1, NCAPG, NCOA7, NDC80, NDUFA1, NDUFA2, NDUFAF8, NDUFB2, NDUFB3, NDUFB8, NDUFB9, NDUFC1, NDUFS6, NDUFS8, NEK2, NFIB, NFKBIA, NHP2, NME1, NMU, NOLC1, NOP53, NOP56, NOTCH3, NR2C2AP, NR4A1, NSG1, NUCKS1, NUCLEOLIN, NUDT1, NUDT14, NUDT8, NUF2, NUSAP1, NXT1, OAZ1, ODC1, OST4, P4HB, PA2G4, PAFAH1B3, PAIP2, PALMD, PAQR4, PAXX, PBK, PCLAF, PCNA, PDGFC, PDLIM1, PERP, PFDN5, PHB1, PHGDH, PHLDA2, PIK3R1, PKM, PKMYT1, PKP3, PLAC9, PLEKHN1, PLK1, PLLP, PLPP2, PNISR, PNRC1, POLR1D, POLR2I, POSTN, PPDPF, PPIC, PPP1CA, PPP1R15A, PRC1, PRDX5, PRELID1, PRNP, PRXL2A, PSIP1, PSMA7, PSMB6, PSRC1, PTGS1, PTMA, PTMS, PTTG1, PYCARD, PYURF, RAB10, RAB25, RAB38, RAC3, RACGAP1, RACK1, RAD21, RAD51AP1, RAMP2, RAN, RANBP1, RBBP7, RBIS, RETREG1, REX1BD, REXO2, RFC2, RHEB, RMI2, RNASEH2A, RNASET2, RND3, RNH1, RPA3, RPL12, RPL18A, RPL21, RPL26, RPL27, RPL27A, RPL28, RPL34, RPL35, RPL36, RPL36A, RPL37A, RPL41, RPL5, RPL6, RPL8, RPL9, RPLP0, RPLP2, RPS10, RPS13, RPS15, RPS17, RPS18, RPS19, RPS2, RPS20, RPS21, RPS26, RPS28, RPS29, RPS6, RPS7, RRM1, RRM2, RSL24D1, RTN4, S100A10, S100A11, S100A14, S100A16, S100A2, S100A6, S100A8, S100A9, SAC3D1, SACK1D, SAE1, SBSN, SCCPDH, SCEL, SDCBP, SEC61G, SELENOW, SERBP1, SERF2, SERPINH1, SFN, SFPQ, SFRP1, SGO1, SGO2, SH3BGRL3, SIVA1, SKA2, SKP1, SLBP, SLC25A5, SLC2A1, SLC39A4, SLC3A2, SLC7A5, SLIRP, SMC2, SMC3, SMC4, SNRPF, SNRPG, SNU13, SOX15, SPARC, SPC25, SPINK5, SPINT2, SPON2, SPRR1B, SPTSSA, SRM, SRPK2, SRSF3, STMN1, STRAP, SUB1, SULT1E1, SULT2B1, SUN2, SYNCRIP, SYNGR2, SYT8, TACC3, TACSTD2, TARDBP, TAX1BP3, TBCA, TCEA3, TCEAL4, TGFBI, TGIF1, THBD, TIMM13, TIMP1, TIMP3, TK1, TLE5, TMBIM1, TMEM106C, TMEM134, TMEM141, TMEM147, TMEM14A, TMEM154, TMEM40, TMEM45A, TMEM79, TMPO, TNNT1, TOB1, TOMM40, TOP2A, TP53AIP1, TPD52L1, TPI1, TPPP3, TPT1, TPX2, TRAPPC6A, TROAP, TSC22D3, TSEN34, TSPO, TTK, TUBA1B, TUBA1C, TUBB, TUBB4B, TUBG1, TUFM, TXN, TXNDC17, TXNIP, TYMS, UBA52, UBB, UBC, UBE2C, UBE2S, UBE2T, UBL5, UHRF1, UNG, UQCR10, UQCR11, UQCRH, USP1, VIM, VPS29, VRK1, VSNL1, WDR74, WLS, WNT10A, WNT3, YWHAH, YWHAZ, ZDHHC12, ZFP36, ZFP36L2, ZFYVE21, ZNF706, ZNF750, ZWINT

Column: 41467_2020_18075_MOESM3_ESM.xlsx-WNT-Heatmap_Genes
Caption: cell pairs inferred via expression of ligand-receptor pairs and their downstream targets identified from NetPath**2**  Supplementary Data 2
Genes (62): APOE, ARHGAP4, AXIN2, CCN4, CCND1, CDC25B, COL8A1, CREM, CXCL1, CYBB, CYP1A1, DKK1, DUSP1, DUSP6, ELN, ENC1, FOS, FZD1, FZD10, FZD2, FZD4, FZD5, FZD6, FZD7, FZD8, FZD9, GJA1, GPNMB, HES1, IFI30, IL1B, IL32, ITGB7, KLF10, KLF5, LMO2, LRP5, LRP6, MAP4K2, MMP1, MMP7, MT-CO2, MYC, NOS3, PDCL, PEPD, PLCG2, RBP1, SIAH2, TEK, TSHR, UBE2I, WNT10A, WNT3, WNT3A, WNT4, WNT5A, WNT6, WNT7A, WNT7B, WNT9A, WNT9B

Column: 41467_2020_18075_MOESM3_ESM.xlsx-WNT-Ligand
Caption: cell pairs inferred via expression of ligand-receptor pairs and their downstream targets identified from NetPath**2**  Supplementary Data 2
Genes (10): WNT10A, WNT3, WNT3A, WNT4, WNT5A, WNT6, WNT7A, WNT7B, WNT9A, WNT9B

Column: 41467_2020_18075_MOESM3_ESM.xlsx-WNT-Receptor
Caption: cell pairs inferred via expression of ligand-receptor pairs and their downstream targets identified from NetPath**2**  Supplementary Data 2
Genes (11): FZD1, FZD10, FZD2, FZD4, FZD5, FZD6, FZD7, FZD8, FZD9, LRP5, LRP6

Column: 41467_2020_18075_MOESM3_ESM.xlsx-WNT-Upregulated_targets
Caption: cell pairs inferred via expression of ligand-receptor pairs and their downstream targets identified from NetPath**2**  Supplementary Data 2
Genes (35): APOE, ARHGAP4, AXIN2, CCN4, CCND1, CDC25B, COL8A1, CREM, CYBB, CYP1A1, DKK1, DUSP1, DUSP6, ELN, ENC1, FOS, GJA1, GPNMB, HES1, IFI30, ITGB7, KLF10, KLF5, LMO2, MMP1, MT-CO2, MYC, NOS3, PEPD, PLCG2, RBP1, SIAH2, TEK, TSHR, UBE2I

Column: 41467_2020_18075_MOESM3_ESM.xlsx-WNT-Downregulated_targets
Caption: cell pairs inferred via expression of ligand-receptor pairs and their downstream targets identified from NetPath**2**  Supplementary Data 2
Genes (10): AXIN2, CXCL1, FZD4, IL1B, IL32, MAP4K2, MMP7, PDCL, TCF4, TNFRSF4

Column: 41467_2020_18075_MOESM3_ESM.xlsx-JAK-STAT-Heatmap_Genes
Caption: cell pairs inferred via expression of ligand-receptor pairs and their downstream targets identified from NetPath**2**  Supplementary Data 2
Genes (71): AKT1, AKT2, AKT3, BCL2L1, CCND1, CCND2, CCND3, CLCF1, CNTF, CNTFR, CSF2, CSF2RA, CSF2RB, CSF3, CSF3R, CTF1, EPO, EPOR, GRB2, IL10, IL10RA, IL10RB, IL11, IL11RA, IL12A, IL12RB2, IL13, IL13RA1, IL13RA2, IL15, IL15RA, IL20, IL20RA, IL20RB, IL22RA1, IL23A, IL23R, IL24, IL2RB, IL2RG, IL3RA, IL4R, IL6, IL6R, IL6ST, IL7, IL7R, JAK1, JAK2, JAK3, LIF, LIFR, MYC, OSM, OSMR, PIK3CA, PIK3CB, PIK3CD, PIK3R1, PIK3R2, PIK3R3, PIM1, STAT1, STAT2, STAT3, STAT4, STAT5A, STAT5B, STAT6, TSLP, TYK2

Column: 41467_2020_18075_MOESM3_ESM.xlsx-JAK-STAT-Ligand
Caption: cell pairs inferred via expression of ligand-receptor pairs and their downstream targets identified from NetPath**2**  Supplementary Data 2
Genes (19): CLCF1, CNTF, CSF2, CSF3, CTF1, EPO, IL10, IL11, IL12A, IL13, IL15, IL20, IL23A, IL24, IL6, IL7, LIF, OSM, TSLP

Column: 41467_2020_18075_MOESM3_ESM.xlsx-JAK-STAT-Receptor
Caption: cell pairs inferred via expression of ligand-receptor pairs and their downstream targets identified from NetPath**2**  Supplementary Data 2
Genes (25): CNTFR, CSF2RA, CSF2RB, CSF3R, EPOR, IL10RA, IL10RB, IL11RA, IL12RB2, IL13RA1, IL13RA2, IL15RA, IL20RA, IL20RB, IL22RA1, IL23R, IL2RB, IL2RG, IL3RA, IL4R, IL6R, IL6ST, IL7R, LIFR, OSMR

Column: 41467_2020_18075_MOESM3_ESM.xlsx-JAK-STAT-Upregulated_targets
Caption: cell pairs inferred via expression of ligand-receptor pairs and their downstream targets identified from NetPath**2**  Supplementary Data 2
Genes (27): AKT1, AKT2, AKT3, BCL2L1, CCND1, CCND2, CCND3, GRB2, JAK1, JAK2, JAK3, MYC, PIK3CA, PIK3CB, PIK3CD, PIK3R1, PIK3R2, PIK3R3, PIM1, STAT1, STAT2, STAT3, STAT4, STAT5A, STAT5B, STAT6, TYK2

Column: 41467_2020_18075_MOESM3_ESM.xlsx-NOTCH-Heatmap_Genes
Caption: cell pairs inferred via expression of ligand-receptor pairs and their downstream targets identified from NetPath**2**  Supplementary Data 2
Genes (42): ABCC1, ASB2, BCL2L1, BIRC3, CCND1, CD44, CDH1, CDKN1A, CFLAR, CNTN1, CSF1R, DLK1, DLL1, DLL3, DLL4, EFNB2, FBXW7, GATA3, HES1, HES5, HEY1, HEY2, HEYL, HIF1A, JAG1, JAG2, MCL1, MMP2, MMP9, MYC, NOTCH1, NOTCH2, NOTCH3, NOTCH4, NRARP, PAX7, RND3, SNAI1, SPI1, TFF1, TNC, VEGFA

Column: 41467_2020_18075_MOESM3_ESM.xlsx-NOTCH-Ligand
Caption: cell pairs inferred via expression of ligand-receptor pairs and their downstream targets identified from NetPath**2**  Supplementary Data 2
Genes (7): CNTN1, DLK1, DLL1, DLL3, DLL4, JAG1, JAG2

Column: 41467_2020_18075_MOESM3_ESM.xlsx-NOTCH-Upregulated_targets
Caption: cell pairs inferred via expression of ligand-receptor pairs and their downstream targets identified from NetPath**2**  Supplementary Data 2
Genes (29): ABCC1, ASB2, BCL2L1, BIRC3, CCND1, CD44, CFLAR, CSF1R, DLL4, EFNB2, GATA3, HES1, HES5, HEY1, HEY2, HEYL, HIF1A, MCL1, MMP2, MMP9, MYC, NRARP, PAX7, RND3, SNAI1, SPI1, TFF1, TNC, VEGFA

Column: 41467_2020_18075_MOESM3_ESM.xlsx-NOTCH-Downregulated_targets
Caption: cell pairs inferred via expression of ligand-receptor pairs and their downstream targets identified from NetPath**2**  Supplementary Data 2
Genes (7): CDH1, CDKN1A, FBXW7, HES5, MYC, PSEN1, RUNX3

Column: 41467_2020_18075_MOESM3_ESM.xlsx-TGFb-Heatmap_Genes
Caption: cell pairs inferred via expression of ligand-receptor pairs and their downstream targets identified from NetPath**2**  Supplementary Data 2
Genes (193): A2M, ACTA1, ACTA2, ACTR3, ACVR1, ACVR1B, ACVR1C, ACVR2A, ACVR2B, ACVRL1, ADAMTS1, ADH5, AKR1B10, ALDH3A2, AMH, AMHR2, APOE, AREG, ARL6IP5, ASAH1, ATF3, ATG3, BMP2, BMP4, BMP5, BMP6, BMP7, BMP8B, BMPR1A, BMPR2, BRD2, CA12, CAP1, CASP1, CAV1, CCN1, CCN2, CCNC, CCND1, CD34, CD36, CDC25B, CDC42, CDH5, CDKN2B, CDSN, CEACAM6, CEBPD, CHI3L1, CHI3L2, CITED2, CKAP4, CKB, CLDN1, CLEC2B, CLK1, CNN1, COL7A1, CRABP2, CREG1, CRK, CRYAB, CSRP2, CST6, CTNNAL1, CTSC, CXCL1, CXCL3, CYP1B1, DDIT4, EDN1, EFEMP1, EIF4EBP1, ELF3, ELN, EPHA2, ERCC1, ETS2, F3, FOSL1, GABARAPL2, GBP2, GDF10, GDF11, GDF15, GDF5, GDF7, GDF9, GET3, GM2A, GOLGA4, GPNMB, GSTM3, GSTM5, GYPC, HEBP1, HERPUD1, HMGCS1, ID2, ID4, IDH2, IDI1, IL1B, IL32, IL6, ILF3, IMPA2, INHBA, INHBB, INPP1, INSIG1, IVL, JUN, JUNB, JUP, KLF10, KRT4, LCN2, LEFTY1, LEFTY2, LGALS3, LTF, LUM, MAP2K2, MCM5, MGST1, MGST2, MORF4L2, MYC, NCK1, NFIB, NINJ1, NODAL, NOL3, NPC2, ODC1, OGN, OXA1L, PDGFRA, PGRMC1, PIM1, PLK2, PLN, PLP2, PMVK, POSTN, PPA1, PPL, PPP1CA, PPP1R13L, PRPF6, PTGS1, PTN, PTPRF, PTTG1, RAB13, RBBP4, RBP1, RGS2, RNASE1, RPL18A, RPL5, RUVBL2, S100A10, S100A11, S100A4, SDC4, SDCBP, SELENOP, SFRP4, SLC20A1, SLC25A11, SLC27A4, SLC2A1, SLPI, SNAI2, SPINT2, SQOR, SSR1, STK25, STMN1, STOM, SULT1E1, TFDP1, TGFB1, TGFB2, TGFB3, TGFBI, TGFBR1, TGFBR2, TIMP3, TNC, TNFRSF12A

Column: 41467_2020_18075_MOESM3_ESM.xlsx-TGFb-Ligand
Caption: cell pairs inferred via expression of ligand-receptor pairs and their downstream targets identified from NetPath**2**  Supplementary Data 2
Genes (21): AMH, BMP2, BMP4, BMP5, BMP6, BMP7, BMP8B, GDF10, GDF11, GDF15, GDF5, GDF7, GDF9, INHBA, INHBB, LEFTY1, LEFTY2, NODAL, TGFB1, TGFB2, TGFB3

Column: 41467_2020_18075_MOESM3_ESM.xlsx-TGFb-Receptor
Caption: cell pairs inferred via expression of ligand-receptor pairs and their downstream targets identified from NetPath**2**  Supplementary Data 2
Genes (11): ACVR1, ACVR1B, ACVR1C, ACVR2A, ACVR2B, ACVRL1, AMHR2, BMPR1A, BMPR2, TGFBR1, TGFBR2

Column: 41467_2020_18075_MOESM3_ESM.xlsx-TGFb-Upregulated_targets
Caption: cell pairs inferred via expression of ligand-receptor pairs and their downstream targets identified from NetPath**2**  Supplementary Data 2
Genes (63): ACTA1, ACTA2, ACTR3, ATF3, ATG3, CAP1, CCN1, CCN2, CCND1, CDH5, CDKN2B, CKAP4, CKB, CLK1, CNN1, COL7A1, CRABP2, CST6, DDIT4, EIF4EBP1, ELN, ERCC1, ETS2, F3, FOSL1, GABARAPL2, GOLGA4, HERPUD1, HMGCS1, ID4, IDI1, IL32, IL6, INHBA, INSIG1, IVL, JUNB, JUP, KLF10, ODC1, OXA1L, PIM1, PLN, PLP2, POSTN, PPP1R13L, PRPF6, PTGS1, PTPRF, RBP1, RGS2, RPL18A, RUVBL2, S100A11, SLC2A1, SPINT2, SSR1, SULT1E1, TFDP1, TGFBI, TIMP3, TNC, TNFRSF12A

Column: 41467_2020_18075_MOESM3_ESM.xlsx-TGFb-Downregulated_targets
Caption: cell pairs inferred via expression of ligand-receptor pairs and their downstream targets identified from NetPath**2**  Supplementary Data 2
Genes (115): A2M, ACTA2, ADAMTS1, ADH5, AKR1B10, ALDH3A2, APOE, AREG, ARL6IP5, ASAH1, ATF3, BRD2, CA12, CASP1, CAV1, CCNC, CD34, CD36, CDC25B, CDC42, CDSN, CEACAM6, CEBPD, CHI3L1, CHI3L2, CITED2, CLDN1, CLEC2B, CREG1, CRK, CRYAB, CSRP2, CTNNAL1, CTSC, CXCL1, CXCL3, CYP1B1, EDN1, EFEMP1, ELF3, EPHA2, F3, FOSL1, GBP2, GET3, GM2A, GPNMB, GSTM3, GSTM5, GYPC, HEBP1, HMGCS1, ID2, IDH2, IL1B, ILF3, IMPA2, INPP1, JUN, KRT4, LCN2, LGALS3, LTF, LUM, MAP2K2, MCM5, MGST1, MGST2, MORF4L2, MYC, NCK1, NFIB, NINJ1, NOL3, NPC2, OGN, OXA1L, PDGFRA, PGRMC1, PLK2, PMVK, PPA1, PPL, PPP1CA, PTN, PTTG1, RAB13, RBBP4, RNASE1, RPL5, S100A10, S100A4, SDC4, SDCBP, SELENOP, SFRP4, SLC20A1, SLC25A11, SLC27A4, SLPI, SNAI2, SPINT2, SQOR, STK25, STMN1, STOM, SULT1E1, TACSTD2, TFPI, TM4SF1, TNFAIP3, TNFRSF1A, TNFSF10, TOB1, WEE1
